Gene lists read by software from the paper's tables and supplementary files (Rummagene). Names were converted to human gene symbols, whatever the organism studied; row order is not kept.

Genes (741): ABCB6, ABL1, ABL2, ABR, ACAP2, ACAP3, ACBD5, ACTA1, ACTA2, ACTB, ACTC1, ACTG1, ACTG2, ACTR2, ACTR3, ACTR3B, AFG2A, AFG2B, AFG3L2, AGFG1, AKT1, AKT1S1, AKT2, AKT3, ALK, ALPG, ALPI, ALPL, ALPP, AMBRA1, ANK1, ANK2, ANK3, ANKK1, ANKRD28, ANKRD44, AP1AR, AP1B1, AP1G1, AP1G2, AP1M1, AP1M2, AP1S1, AP1S2, AP1S3, AP2A1, AP2A2, AP2B1, AP2M1, AP2S1, AP3D1, AP3M1, AP3M2, AP4B1, AP4E1, AP4M1, APAF1, ARAF, ARF6, ARFGEF1, ARFGEF2, ARHGAP10, ARHGAP26, ARHGAP42, ARHGEF17, ARHGEF4, ARHGEF9, ARL2, ARNT, ARNT2, ATF4, ATG10, ATG101, ATG12, ATG13, ATG14, ATG16L1, ATG16L2, ATG2A, ATG2B, ATG3, ATG4A, ATG4B, ATG4C, ATG4D, ATG5, ATG7, ATG9A, ATG9B, ATM, ATR, AURKA, AXL, BAG3, BCL2, BCL2L1, BCR, BDNF, BECN1, BECN2, BLK, BMAL1, BMAL2, BNIP3, BRAF, BRSK1, BRSK2, CALCOCO2, CAMK1, CAMK1D, CAMK1G, CAMK2B, CAMK2D, CAMK2G, CAMKK1, CAMKK2, CAPN1, CAPN10, CAPN11, CAPN12, CAPN13, CAPN14, CAPN2, CAPN3, CAPN5, CAPN6, CAPN7, CAPN8, CAPN9, CAPNS1, CAPNS2, CASP3, CDK1, CDK11A, CDK13, CDK16, CDK17, CDK18, CDK2, CDK5, CDKL1, CDKL4, CDKL5, CDKN1B, CDKN2A, CELF1, CELF3, CELF5, CHUK, CLEC16A, CLOCK, CLTA, CLTB, CLTC, CSNK1A1L, CSNK1D, CSNK1G2, CSNK2A1, CSNK2A2, CSNK2B, CTSB, CTSD, CTSE, CTSL, CTSV, DAPK1, DAPK3, DAW1, DDIT4, DEPTOR, DES, DIRAS3, DNM1, DNM1L, DNM2, DNM3, DNPEP, DRAM2, E2F1, E2F2, EEF1A1, EEF1A2, EGFR, EI24, EIF2AK1, EIF2AK2, EIF2AK3, EIF2AK4, EIF2S1, EIF4E, EIF4E1B, EIF4EBP1, EIF4EBP2, EIF4EBP3, EPAS1, EPG5, EPHA2, EPHA3, EPHA4, EPHA5, EPHB1, EPHB2, EPHB3, EPN1, EPN2, EPN3, ERBB2, ERBB3, ERBB4, ERN1, ERN2, EVA1A, EXOC1, EXOC2, EXOC3, EXOC3L1, EXOC3L4, EXOC4, EXOC5, EXOC6, EXOC6B, EXOC7, EXOC8, FBXW7, FGFR1, FGFR2, FGFR3, FGR, FIS1, FKBP1A, FKBP8, FOS, FOXO1, FOXO3, FUNDC1, GABARAP, GABARAPL1, GABARAPL2, GAPDH, GAPDHS, GBF1, GFAP, GLIPR2, GOPC, GRAMD1B, GRB2, HARBI1, HCK, HDAC1, HDAC4, HDAC5, HDAC6, HDAC7, HIF1A, HIF3A, HRAS, HSPA1A, HSPA1B, HSPA1L, HSPA2, HSPA5, HSPA6, HSPA8, HUNK, IARS1, IGF1R, INS, INSR, INSRR, IRGM, IRS1, IRS2, IRS4, ITPR1, ITPR2, ITPR3, JUN, KAT5, KAT6A, KAT6B, KAT7, KAT8, KEAP1, KLHL1, KLHL12, KLHL13, KLHL17, KLHL18, KLHL2, KLHL20, KLHL24, KLHL28, KLHL4, KLHL5, KLHL8, KPNA6, KRAS, KRT5, KRT6A, KRT6B, KRT6C, KRT71, KRT72, KRT73, KRT74, KRT75, KRT76, KRT79, KRT8, KRT81, KRT82, KRT83, KRT84, KRT85, KSR1, LAMP1, LAMP2, LATS2, LCK, LPIN1, LPIN2, LRBA, LRSAM1, LYST, MAN2A2, MAN2B1, MAN2C1, MAP1LC3A, MAP1LC3B, MAP1LC3C, MAP2K1, MAP2K2, MAP2K3, MAP2K4, MAP2K5, MAP2K7, MAP3K14, MAP3K6, MAP4K1, MAP4K2, MAP4K3, MAP4K5, MAPK1, MAPK10, MAPK14, MAPK15, MAPK3, MAPK7, MAPK8, MAPK8IP1, MAPKAP1, MARK1, MARK2, MARK3, MARK4, MELK, MERTK, MFN1, MFN2, MINK1, MITF, MLST8, MTM1, MTMR1, MTMR14, MTMR2, MTMR4, MTMR6, MTMR7, MTMR8, MTMR9, MTOR, MTRF1L, MX1, MX2, MYD88, MYLK, MYLK3, MYO3A, NAPSA, NBEA, NBR1, NCOA4, NFE2L1, NFE2L2, NFE2L3, NFKB1, NFKB2, NFKBIA, NFKBIB, NFKBID, NFKBIE, NFKBIZ, NLRC3, NLRC5, NLRP1, NLRP12, NLRP13, NLRP14, NLRP3, NLRP4, NLRP5, NLRP7, NLRP8, NLRP9, NOD1, NOD2, NPAS2, NPAS3, NRAS, NRBF2, NTRK2, NUAK1, NUAK2, NVL, OPA1, OPHN1, PA2G4, PAK1, PAK2, PAK3, PAK4, PAK5, PAK6, PDK1, PDPK1, PEX1, PEX5, PEX5L, PGA3, PGA4, PGA5, PGAM5, PI4KB, PIK3C2A, PIK3C2B, PIK3C3, PIK3CA, PIK3CB, PIK3CD, PIK3CG, PIK3R4, PINK1, PIP4K2A, PIP5K1A, PIP5K1B, PIP5K1C, PKN1, PKN2, PKN3, PLCB4, PLCD1, PLCG1, PLCH1, PLCH2, PLD1, PLD2, PNCK, POC1A, POC1B, PPP1CA, PPP1CC, PPP2CA, PPP2CB, PPP2R1A, PPP2R1B, PPP2R2A, PPP2R2B, PPP2R2C, PPP2R2D, PPP2R3A, PPP2R3B, PPP2R3C, PPP2R5A, PPP2R5B, PPP2R5C, PPP2R5D, PPP2R5E, PPP4C, PPP6C, PREX1, PREX2, PRKAA1, PRKAA2, PRKAB1, PRKAB2, PRKACA, PRKACB, PRKCA, PRKCB, PRKCD, PRKCE, PRKCG, PRKCH, PRKCI, PRKCQ, PRKCZ, PRKDC, PRKN, PRMT1, PRMT3, PRMT8, PRR5, PRR5L, PTEN, PTPA, RAB10, RAB12, RAB1A, RAB1B, RAB33B, RAB5A, RAB5B, RAB5C, RAB7A, RAB8A, RAB9A, RABGEF1, RAF1, RALA, RALB, RALGAPA1, RALGAPA2, RB1CC1, RCAN1, REL, RELA, RELB, RET, RGL1, RGS19, RHEB, RICTOR, RIPK1, RIPK4, RPS6KA1, RPS6KA3, RPS6KA4, RPS6KA6, RPS6KB1, RPS6KB2, RPTOR, RRAGA, RRAGB, RRAGC, RRAGD, RUBCN, RUBCNL, RUNX1, RUNX3, RYR1, RYR2, SAR1A, SAR1B, SBF2, SCOC, SEC16A, SEC16B, SEC23A, SEC23B, SEC24B, SEC24C, SEC24D, SESN1, SESN2, SESN3, SGK2, SH3GL1, SH3GL2, SH3GL3, SH3GLB1, SH3GLB2, SHC1, SHC2, SHC3, SHC4, SIDT1, SIDT2, SIK1, SIK2, SIK3, SIM2, SIN3A, SIN3B, SIPA1L3, SIRT1, SLC1A1, SLC1A2, SLC1A4, SLC1A5, SLC1A6, SLC1A7, SLC36A1, SLC36A4, SLC3A1, SLC3A2, SLC7A10, SLC7A11, SLC7A5, SLC7A6, SLC7A7, SLC7A8, SLC7A9, SMPD1, SMPDL3B, SNAP29, SNRK, SNRNP40, SNX1, SNX30, SNX4, SOD1, SOD2, SOS1, SOS2, SPATA13, SPG7, SQSTM1, SRC, STING1, STK11, STK24, STK25, STK26, STK36, STK38L, STK4, STX17, STX7, STX8, STXBP1, STXBP2, STXBP3, SUPT20H, TBC1D12, TBC1D14, TBC1D25, TBC1D4, TBC1D5, TBC1D7, TBK1, TECPR1, TELO2, TEP1, TFE3, TFEB, TGFBRAP1, TIGAR, TLE5, TM9SF1, TM9SF2, TM9SF3, TM9SF4, TMEM74, TNFAIP2, TNIK, TNS1, TNS2, TNS3, TOMM7, TOR1B, TP53INP2, TPR, TPTE2, TRADD, TRAF1, TRAF2, TRAF3, TRAF4, TRAF5, TRAF6, TRAPPC1, TRAPPC10, TRAPPC2, TRAPPC3, TRAPPC4, TRAPPC5, TRAPPC6A, TRAPPC6B, TRAPPC8, TRAPPC9, TRRAP, TSC1, TSC2, UBB, UBC, UBE2A, UBE2D2, UBE2D3, UBE2H, UBE2J2, UBE2L3, UBE2N, UGT1A1, UGT1A10, UGT1A6, UGT1A9, UGT2A1, UGT2A3, UGT2B10, UGT2B15, UGT2B17, UGT2B28, UGT2B4, UGT2B7, ULK1, ULK2, ULK3, UVRAG, VAMP3, VAMP7, VAMP8, VCP, VDAC1, VDAC2, VDAC3, VIM, VMP1, VPS13A, VPS13C, VPS16, VPS18, VPS33A, VPS33B, VPS39, VPS41, VPS45, VTI1B, WAC, WDFY3, WDFY4, WDR3, WDR45, WDR45B, WDR5, WDR5B, WIPI1, WIPI2, YES1, YME1L1, ZFYVE1
Column: Table_1.xlsx-S1-Table_S1_Autophagy_genes_in_the_autophagy_database

Genes (9): CCL11, CCL17, CCL2, CCL22, CCL26, CCL3, CCL4, CCL5, CXCL12
Column: Table_1.xlsx-S4-Table_S4_Inhibitory_TME-related_chemokines_and_receptors_in_the_study

Genes (7): CCR2, CCR3, CCR4, CCR5, CCR8, CXCR2, CXCR4
Column: Table_1.xlsx-S4-Unnamed_1

Paper: PMC10982402
